Paper: PMC11862611
Gene lists read by software from the paper's tables and supplementary files (Rummagene). Names were converted to human gene symbols, whatever the organism studied; row order is not kept.

Column: MD-016-D4MD01004C-s001.pdf-81-S15
Genes (8): RPS16, RPS17, RPS18, RPS19, RPS20, RPS21, RPS23, RPS24

Column: MD-016-D4MD01004C-s001.pdf-82-S25
Genes (6): FAU, HTR1E, RPS26, RPS27, RPS28, RPS29
